Paper: PMC3267376
Source: Rummagene, which extracts columns of genes from supplementary tables. Genes are given as human symbols even where the study used another organism, and not in the table's order.

Column: nihms-335195.nxml--Gene
Caption: genes were also detected in airway smooth muscle cells and in bronchial epithelial cells (**Table 2**)  Expression profiling of candidate genes in the lung and periphery. (+) indicates the gene is expressed in the cell type used and (−) indicates the gene expression at mRNA level is not detected following 40 cycles of PCR. PCR profiling of gene transcripts in the human lung demonstrates expression of all candidates except CCDC38, for which two sets of primers were designed and tested under different optimization conditions. None of these assays detected expression of CCDC38 in the cell types analysed. The SNRPF gene neighbouring CCDC38 and harbouring SNPs with strong LD with CCDC38’s sentinel SNP was assayed instead. All PCR products were sequence verified. Glyceraldehyde-3-phosphate dehydrogenase gene (GAPDH) was used as a positive control for the cDNA and was expressed in all tissues. HASM: Human airway smooth muscle. HBEC: Human bronchial epithelial cells. PBMC: peripheral blood mononuclear cellsHBECTGFB2MFAP2HDAC4EVI1RARBSPATA9ARMC2NCR3ZKSCAN3CDC123C10orf11LRP1CCDC38SNRPFMMP15CFDP1KCNE2GAPDH
Genes (18): ARMC2 CCDC38 CDC123 CFDP1 GAPDH HDAC4 KCNE2 LRMDA LRP1 MECOM MFAP2 MMP15 NCR3 RARB SNRPF SPATA9 TGFB2 ZKSCAN3
